Paper: PMC12231571
Gene lists read by software from the paper's tables and supplementary files (Rummagene). Names were converted to human gene symbols, whatever the organism studied; row order is not kept.

Column: giaf071_giga-d-25-00028_original_submission.pdf-6-Unnamed_0; giaf071_giga-d-25-00028_original_submission.pdf-7-Unnamed_0; giaf071_giga-d-25-00028_original_submission.pdf-8-Unnamed_0; giaf071_giga-d-25-00028_original_submission.pdf-9-Unnamed_0; giaf071_giga-d-25-00028_revision_1.pdf-7-Unnamed_0; and 1 more
Genes (7): ACAT1, AGA, ALDOA, APC, APOA1, APOE, ASL
